Paper: PMC11473782
Source: Rummagene, which extracts columns of genes from supplementary tables. Genes are given as human symbols even where the study used another organism, and not in the table's order.

Column: 41467_2024_53034_MOESM4_ESM.xlsx-Supp_Fig9_DEGs_TransIRvsunIR-Unnamed_0
Genes (209): ACTB, ACTG1, ADGRE5, ALOX5AP, ARPC1B, ARPC2, ATF3, B2M, BAG3, BATF, BAX, BBC3, BIRC3, BRD2, CALM3, CCL4, CCNG1, CD27, CD3D, CD3E, CD3G, CD69, CD7, CD74, CD82, CD83, CD8A, CDKN1A, CFL1, CITED2, CKS2, CNN2, COPE, CORO1A, CORO1B, COTL1, CRIP1, CST7, DDB2, DDIT3, DNAJB1, DRAP1, DYNLL1, ELOB, EMB, ENO1, EPSTI1, ERO1B, FKBP8, FOS, FOSB, FTL, FUS, FYB1, GADD45A, GADD45B, GAPDH, GBP1, GBP4, GBP5, GNAI2, GNLY, GSTP1, GUK1, GZMA, GZMK, H2AX, H2AZ1, HIGD2A, HM13, HMGN1, HSP90AA1, HSPA1B, HSPD1, HSPH1, ID2, IER2, IER3, IER5, IER5L, IFITM1, IFITM2, IL32, INTS6, ITGAE, ITM2A, ITM2C, JAK3, JUNB, KLF2, KLRD1, LAG3, LGALS1, LMNA, LOC102724594, LSP1, LTB, LY6E, MARCKSL1, MDM2, MIF, MT-ATP6, MT-ATP8, MT-CO1, MT-CO2, MT-CO3, MT-CYB, MT-ND1, MT-ND2, MT-ND3, MT-ND4, MT-ND4L, MT-ND5, MT1X, MT2A, MYADM, MYL12B, MYL6, OASL, OAZ1, ODC1, PFN1, PGAM1, PHPT1, PKM, PLAAT4, PMAIP1, POLR2A, PPDPF, PPIB, PRDX2, PRDX5, PRELID1, PRF1, PSMB10, PSMB9, PSME1, PSME2, PTMS, PTPRCAP, RAC2, RBPJ, RGS2, RNF213, RPL17, RPL22, RPL31, RPL35A, RPL36A, RPL37, RPL38, RPL41, RPL5, RPL7, RPLP2, RPS11, RPS13, RPS19, RPS20, RPS26, RPS27L, RPS3A, RPS4X, RSRP1, S100A6, SAT1, SERTAD1, SESN1, SH3BGRL3, SIT1, SLAMF1, SOCS3, SOD1, STAT1, STAT3, SYTL3, TAF1D, TAP1, TAPBP, TIGIT, TLE4, TMEM258, TMSB10, TMSB4X, TNF, TNFAIP8, TNFSF10, TOB1, TPM3, TSC22D3, TSPO, TSPYL2, TUBA1A, TUBB4B, TYMP, U2AF1, UBC, UBE2L6, UBE2S, UCP2, UQCR11, XAF1, XBP1, XPC, YPEL5, ZEB2, ZNF331, ZNF683, ZYX

Column: 41467_2024_53034_MOESM4_ESM.xlsx-Supp_Fig9_DEGs_TD2IRvsunIR-Unnamed_0
Genes (307): ACP5, ADAR, ADRB2, AEN, AHI1, AKAP5, ALOX5AP, ARHGAP9, ASB2, ASCC3, ATF3, ATP8A1, BATF, BAX, BBC3, BCL11B, BCL2L11, BIN2, BIRC3, C1orf21, CACYBP, CAMK4, CAPG, CARD19, CCL3L1, CCND3, CCR5, CD2, CD200R1, CD27, CD300A, CD38, CD3D, CD3G, CD55, CD6, CD69, CD7, CD74, CD82, CD96, CDCA7, CDKN1A, CDKN1B, CENPF, CIRBP, CKS1B, CLEC2D, CMC1, CMIP, CMSS1, COTL1, CPNE7, CTLA4, CTSB, CTSW, CXCL13, CXCR3, CXCR6, DAPK2, DDB2, DDIT4, DEK, DNAJB1, DRAP1, DUSP1, DUSP16, EEF1A1, EEF1B2, EEIG1, EIF1, ENTPD1, EPSTI1, FABP5, FASLG, FCRL6, FDXR, FKBP4, FOS, FOSB, FTH1, FUT8, FYB1, GADD45A, GADD45B, GALM, GALNT2, GAPDH, GBP2, GBP4, GBP5, GNLY, GPR68, GRAMD1B, GZMB, GZMH, GZMK, GZMM, H1-3, H2AZ1, H4C3, HAVCR2, HCST, HDLBP, HERC5, HMGB1, HMGB2, HSP90AA1, HSP90AB1, HSPA1A, HSPA1B, HSPB1, HSPD1, HSPE1, HSPH1, ICAM3, IER2, IER5, IFI16, IFI6, IFITM1, IFITM2, IGFLR1, IKZF3, IL2RB, ISG15, ISG20, ITGA1, ITGAE, ITGAL, ITGB1, ITGB2, ITM2A, JAML, JUNB, KLF2, KLF3, KLRC1, KLRD1, KLRG1, KMT2A, KRT86, LAG3, LAT, LBH, LCP2, LDLRAD4, LEPROTL1, LGALS3, LGALS8, LITAF, LMNA, LPXN, LSP1, MAD1L1, MATK, MBD2, MCM5, MDM2, MIS18BP1, MRPS6, MT-ATP8, MT-CO1, MT-CO3, MT-CYB, MT-ND1, MT-ND2, MT-ND4, MT-ND4L, MT-ND5, MT2A, MX1, MYADM, MYBL1, MYH9, MYL12A, NAP1L4, NDUFS5, NELL2, NFKBIA, NIBAN1, NMB, NR3C1, NR4A2, NUSAP1, OAS1, OASL, PAG1, PCED1B, PDCD1, PDE3B, PDE4DIP, PGAM1, PGK1, PHACTR2, PHLDA1, PHLDA3, PHPT1, PLAAT4, PLAC8, PLEC, PLEK, PLEKHO1, PLSCR1, PPM1G, PPP1R16B, PRKAR1A, PRKCB, PRR5, PSMB8, PSMB9, PSMD13, PTMS, PXN, RAB27A, RASGRP1, RASGRP2, RBPJ, RDH10, RGS1, RGS10, RIC8A, RIPOR2, RNF19A, RNF213, RPL10, RPL10A, RPL19, RPL3, RPL30, RPL34, RPL5, RPL6, RPL7A, RPL9, RPS12, RPS14, RPS19, RPS23, RPS27A, RPS27L, RPS28, RPS3, RPS3A, RPS6, RPS8, RPSA, S100A4, SESN1, SFPQ, SH2D2A, SH3BP5, SLA, SLA2, SLAMF1, SLC1A4, SLC25A5, SLC2A3, SLC2A8, SLC4A7, SLC5A3, SLC7A5, SLFN5, SMC4, SOCS1, SOD1, SPATS2L, SPON2, SPTAN1, STAT1, STAT3, STK17B, STMN1, SUSD3, SYTL1, SYTL2, TAP1, TBC1D2B, TBCD, THEMIS, TIGIT, TMPO, TMSB4X, TNFRSF18, TNFRSF1B, TNFRSF9, TNFSF10, TNFSF8, TNFSF9, TPI1, TPST2, TRIAP1, TRIM22, TSC22D3, TSPO, TUBA1B, TUBB, TXNIP, TYMP, TYMS, UBE2L6, VCAM1, XCL2, ZFP36L1, ZNF683, ZNRF1, ZYX

Column: 41467_2024_53034_MOESM4_ESM.xlsx-Supp_Fig9_DEGs_TD1IRvsunIR-Unnamed_0
Genes (239): ACAP1, ACTB, ANXA1, ANXA2, ANXA5, ANXA6, ATM, BATF, BAX, BBC3, BBLN, BIN2, BIRC3, CAMK4, CCND3, CCR7, CCSER2, CD2, CD244, CD320, CD37, CD3D, CD44, CD58, CD6, CD74, CD82, CD96, CDC42EP3, CDKN1B, CEBPB, CIRBP, CLEC2D, CMC1, COL6A2, COTL1, CRIP1, CSTB, CTSW, CUTA, CXCR3, CXCR6, CYTIP, DAPK2, DDIT4, DENND1C, DUSP1, DUSP4, EEF1B2, EEIG1, EIF1, EIF3L, EML4, EMP3, EPSTI1, EZR, FABP5, FASLG, FCER1G, FCGR3A, FCMR, FCRL6, FGFBP2, FGR, FKBP4, FKBP5, FOS, FOSB, FTH1, G6PD, GAPDH, GBP2, GCHFR, GGA2, GNLY, GPR183, GPR65, GPSM3, GRAP2, GRK6, GSTK1, GZMM, H1-3, HCST, HERC5, HNRNPLL, HSP90AA1, HSP90AB1, HSPA1A, HSPA1B, HSPB1, HSPD1, HSPE1, HSPH1, ICAM2, ICAM3, IL7R, IRF4, ISG15, ISG20, ITGA1, ITGAE, ITGB1, ITGB2, ITM2A, ITM2C, JAML, JUNB, KCNAB2, KIFC3, KIR3DL1, KLF2, KLF3, KLRF1, KLRG1, LAG3, LAT2, LDLRAD4, LEPROTL1, LGALS1, LGALS3, LLGL2, LPCAT1, LPXN, LY6E, LYN, LYSMD2, MATK, MRPS6, MT-ATP8, MT-CO1, MT-CO2, MT-CO3, MT-CYB, MT-ND4, MT-ND4L, MT-ND5, MT1E, MT1X, MX1, MYBL1, MYH9, MYL12A, MYO1G, NAA50, NDUFS5, NIBAN1, NR3C1, NR4A2, NUCB2, OASL, OAZ1, PAXX, PBX4, PBXIP1, PDE4B, PELO, PFN1, PGK1, PHLDA1, PHPT1, PKM, PLAC8, PLEC, PLEKHA5, PLP2, PPP1R16B, PRDM1, PRDX1, PRF1, PRKCB, PRR5, PTGDR, PTGER2, PXN, RALA, RASGRP2, RASSF1, RBL2, RBPJ, REX1BD, RGCC, RORA, RPL3, RPS14, RPS19, RPS3A, RPSA, S100A10, S100A11, S100A4, S100B, S1PR4, S1PR5, SAMHD1, SAMSN1, SAT1, SH2D1B, SIGIRR, SKAP1, SLC3A2, SLC44A2, SLC7A5, SMC4, SOD1, SPOCK2, SPON2, SRSF5, SSBP4, STAT5A, SYTL1, SYTL2, TAP1, TBC1D2B, TC2N, TCF7, TCIRG1, THEMIS2, TLE5, TMC8, TMSB4X, TNFRSF25, TNFSF10, TSC22D3, TSPO, TTC38, TUBA1B, TUBB, TXK, TXN, TXNIP, TYMP, TYROBP, VIM, WHRN, XCL2, YBX3, ZAP70, ZNF683

Column: 41467_2024_53034_MOESM4_ESM.xlsx-Supp_Fig9_VolDEGs_StemIRvsRES-Unnamed_0
Genes (132): AEN, AHNAK, ALOX5AP, ANXA2, APBB1IP, APOBEC3H, ASCC3, ATF3, BATF, BAX, BBC3, BIRC3, BLOC1S2, C12orf57, CCL4, CCNG1, CD3G, CD6, CD70, CD74, CD96, CDC50A, CDKN1A, CMSS1, CNN2, COTL1, CXCR3, DDB2, DNAJB1, DUSP1, DUSP2, EEIG1, EPSTI1, FAS, FDXR, FOS, FTL, FYB1, GADD45A, GBP2, GBP5, GIMAP4, GIMAP7, GLIPR1, GPR183, H1-4, H4C3, HSP90AA1, HSPA1A, HSPA1B, HSPD1, ID3, IER5, IER5L, IFI16, IFITM1, IFITM2, IFNG, IL7R, ISG15, ISG20, ITGA4, ITGB1, ITGB2, JAML, JUNB, LEPROTL1, LGALS3, LSP1, MBP, MDM2, MFHAS1, MLLT3, MT-CO1, MT-ND2, MT-ND4, MT1E, MT1X, NDUFAF8, NELL2, NFKBIA, OASL, OAZ1, ODC1, PCNA, PCSK1N, PHLDA3, PHPT1, PLAAT4, PLAC8, POLH, PPM1D, PRR5, PSMB8, PSMB9, PTP4A1, PTTG1, PYHIN1, RAP2B, RNF149, RNF19A, RNF213, RPS19, RPS24, RPS27L, S100A4, SARAF, SELL, SESN1, SH3BGRL3, SLAMF1, SLC2A3, SLC7A6, SP110, TC2N, TGFBR2, TIGAR, TIGIT, TMSB4X, TNFRSF10B, TNFSF10, TNFSF8, TRIAP1, TRIM22, TUBB, TXNIP, VPS37B, XBP1, XCL1, XPC, ZFP36L2, ZMAT3
